Paper: PMC5470971
Gene lists read by software from the paper's tables and supplementary files (Rummagene). Names were converted to human gene symbols, whatever the organism studied; row order is not kept.

Column: oncotarget-08-34330-s003.xlsx-diff-Unnamed_1
Caption: that were increased in Mcfips compared with MCFs, and 75 proteins that were decreased (**Supplementary Table 2**)
Genes (138): ABHD11, CCDC102A, PLEKHS1, MRPL4, UBL7, MRPL24, MRPL9, SPAG9, SOAT1, CDK5RAP2, SNRPF, TPD52L1, TF, AK1, PRKCD, RPL11, FUT8, ACADM, TAOK3, RPL29, POLR1A, WBP11, DCTPP1, STK10, PTCD3, PHB2, FDXR, CSE1L, BCCIP, CLIP1, PHB1, DGLUCY, PKN1, UQCRFS1, MAP2K1, USP4, HYOU1, SLC9A1, ATP13A1, TUFM, SORD, HADH, CHMP3, SSBP1, GOT2, MRPS25, PIP4K2C, BSDC1, HOOK2, SLC4A2, RXRA, CAMSAP2, CA5B, UQCRC1, UQCC2, H1-0, FXN, ANXA6, PTMS, RAE1, AP1G1, GTF2H5, ITGB1, MRPS33, MRPL11, ACTN1, PELO, NDUFAF2, PDHB, SPTAN1, EPS15L1, GSDMD, SH3GL1, SFXN2, SLC35E1, RDX, CHMP6, PPA2, ITPR2, ESYT1, VPS35, EPB41L2, IGFBP5, SUCLG1, FLNC, MCCC2, LGMN, PRSS1, KIF5B, MCCC1, DLD, MRPS14, TGS1, CUL4A, RIDA, ATP5PD, RCOR1, REXO2, TSFM, UGGT1, NEK9, NUFIP2, COA4, HDGF, FLNA, NHERF1, VDAC1, NDUFB9, CRNKL1, POF1B, ECHS1, BAG3, TPM3, SGPL1, TRUB1, ATP6AP1, ECH1, SUOX, DENND4C, RCN2, LIN7A, NDUFS8, LARP7, COX5A, SIAE, MDH2, OGDH, MYH14, FSCN1, PLEKHM2, HOMEZ, TFG, GOLIM4, CHAMP1, STK24, AASS, EMG1, NDUFA10

Column: oncotarget-08-34330-s004.xlsx-up-Unnamed_1
Caption: than in Hips, and also were more in Mcfips than in MCFs (Figure 3, **Supplementary Table 3**)
Genes (33): NUFIP2, HADH, NDUFB9, DLD, VDAC1, SIAE, MDH2, ECH1, MRPL9, GOT2, TSFM, MRPL4, SLC4A2, AK1, SUCLG1, POF1B, ECHS1, MRPS25, IGFBP5, UQCC2, PTCD3, ATP5PD, COX5A, PLEKHS1, ABHD11, MCCC2, PTMS, PPA2, UQCRFS1, SSBP1, COA4, TUFM, OGDH

Column: oncotarget-08-34330-s004.xlsx-down-Unnamed_1
Caption: than in Hips, and also were more in Mcfips than in MCFs (Figure 3, **Supplementary Table 3**)
Genes (9): CHAMP1, FLNA, EPB41L2, LARP7, SLC9A1, CSE1L, CUL4A, SH3GL1, USP4

Column: oncotarget-08-34330-s004.xlsx-Mcfips_Hips_up_Mcfips_MCFs_down-Unnamed_1
Caption: than in Hips, and also were more in Mcfips than in MCFs (Figure 3, **Supplementary Table 3**)
Genes (8): PIP4K2C, SGPL1, DCTPP1, CHMP3, NHERF1, TFG, PRKCD, SPAG9

Column: oncotarget-08-34330-s002.xlsx-diff-Unnamed_1
Caption: 143 up- and 104 down-regulated proteins in Mcfips were found when compared against Hips (**Supplementary Table 1**)
Genes (241): TRMT10C, STAU2, KAT7, GOT2, TUBB2A, EVPL, IGF2BP3, CHMP3, OSTF1, PLEKHS1, REL, TCEAL4, CTDP1, ERP44, PRKAR2A, DPF2, LYPLA1, COG2, DUT, TFG, HSPB1, ECHS1, FERMT2, IGF2BP1, CCT8, TRMT1, SPTBN2, GART, HADHA, NDC80, RPS16, RRS1, ZNF114, ISG15, S100A11, BIRC5, SH3GLB2, SEMA4C, PHF6, LARP7, DLST, ARGLU1, HELLS, HAUS1, MCCC2, DLD, ANXA2, ESYT2, SKA3, HEATR1, RAB1B, CBS, COQ6, PIP4K2C, NFKBIE, PTCD3, UTRN, VDAC1, ATXN10, ECH1, RPS6KB1, UPF1, TRAP1, DBI, FOXK2, MRPL9, CRMP1, USP4, ALDH2, SH3GL1, SPAG9, AK3, TGS1, MLF2, RPL8, PRDX5, TUBA4A, TSPYL1, NANS, CUL4A, CPSF3, SPTBN1, ADH5, IGF2BP2, NUCB1, CTNNB1, TUFM, RPL35A, SGF29, SNX6, ATP5PD, SLC4A2, DAP3, TMOD3, HK2, CTSC, FAM50A, THY1, PRPF4, TSFM, SMARCE1, SRPK1, PPA2, MDH2, RPS2, GRHL2, TBC1D4, MIDEAS, MRPL4, EPB41L2, CHD1, GFM1, LDHD, AK1, SLC9A1, GTPBP1, BLVRB, COA4, FLNA, RPL29, OGDH, NIBAN2, TRIM33, SFXN1, DPYSL3, HMCES, MRGBP, NPEPL1, P4HB, NADK2, SUCLG1, GGH, ABHD11, NUFIP2, MDN1, AK4, PTMS, IGFBP5, CTNNA1, TUBB4A, COX5A, SIAE, IDH2, ABI1, APIP, SGPL1, CKB, MBNL1, RPL35, DCTPP1, PPIC, CSE1L, ISOC2, RAC3, AHCY, YWHAZ, SCP2, ALDH5A1, NDUFB9, MCM3, SSBP1, PODXL, CTSD, TOM1L2, GNS, ZNF462, CHP1, CAD, CLTB, ALCAM, HINT2, CSTF2T, EEF1A2, RPL11, PTBP3, RPS28, HP1BP3, NFU1, SFN, PDRG1, TFB1M, ABCE1, HADH, ITPA, EPPK1, RPS8, ATOX1, MSI2, CLPB, POF1B, ETFB, NOL3, DTYMK, FASTKD5, EIF4A2, TRAPPC11, CIP2A, GSTK1, CHD7, AKAP12, GTF2E2, CHAMP1, SELENBP1, TJP1, AGO1, CHD3, PSAP, IDH3A, PACS1, THYN1, MRPS25, UGP2, NME2, ARID1A, IQGAP2, PTPA, MTAP, NHERF1, STX6, RPL26, DPYSL2, UQCRFS1, HIP1R, FH, GIGYF2, RPS12, CHMP4B, PRKCD, POLB, PPP1CA, ALPL, MYO1D, RMDN1, GPD2, UQCC2, HADHB, RPS19, RBM12, OXSM, POGZ, MFGE8
